Paper: PMC9530954 (part 1 of 2)
Gene lists read by software from the paper's tables and supplementary files (Rummagene). Names were converted to human gene symbols, whatever the organism studied; row order is not kept.

Column: Table_5.XLSX-SubⅠ-SYMBOL
Caption: top 10 genes of groups for follow-up studies, according to CORE ENRICHMENT of GSEA (**Supplementary File 6**)  GSEA gene ranking  Click here for additional data file
Genes (147): SAMHD1, ACSL5, GOLGA2, EEF2, RPL35A, ZNF358, NFKBIA, ANKRD53, PTPRS, PRR11, RPS27A, MYO1C, PHF21A, GSTM3, SYNPO, RPS19, DAPP1, HDAC11, MICALL2, SYTL2, ARHGEF2, INSR, SYT17, NECTIN2, SDK2, CNPY4, NOTCH4, FAU, FSTL1, RGS5, RNF19A, DLGAP4, USP49, PCF11, TAF10, SETD5, VWF, NECTIN1, EIF4EBP2, CHRNB2, UBTF, MGLL, RIGI, MYL9, TMEM132A, MYO10, ERN2, LLGL1, CBS, PNRC2, DUSP1, TCF4, B2M, TRIM38, MSX1, ANGPTL4, ANKRD40, TRIOBP, TAGLN, ELOB, PRKD2, RPL14, CDK5RAP2, TNS3, FOLR2, RPL19, RPS10, FOXO3, DCN, BCL6, MRAS, MAFK, MKNK2, RUNX3, MAP2K7, FLT1, GUSB, RHOC, PRELP, CST3, NES, ZNF160, NFIC, PRKAR2A, ZMIZ2, FARP1, HSPB6, FKBP5, DDX17, PTBP1, KIF5A, SCD5, SLAMF7, ROBO4, CFL1, SAMD4B, DDX54, ASRGL1, AHNAK, KLF2, KLF6, SREBF2, ANGPT2, PPP1R3C, TFRC, SLCO4A1, RPL18, SLC11A1, LTBP3, METRN, CADM4, SLC22A3, GLI3, KLK7, SLC6A13, SH3GLB2, LPP, CDC42BPA, L1TD1, MGP, EPN1, CARHSP1, TCTN2, SOCS3, RPL35, F11R, TPM2, CXCL2, NXPH3, KLF15, TRIM8, LMNA, MPZL2, ELAVL3, TAOK1, TACC1, MMP16, NOTCH1, TNPO2, RBM17, ERF, FADS2, SDF4, IL17RB, EDN1, GUK1, ARFGAP1

Column: Table_5.XLSX-SubⅡ-SYMBOL
Caption: top 10 genes of groups for follow-up studies, according to CORE ENRICHMENT of GSEA (**Supplementary File 6**)  GSEA gene ranking  Click here for additional data file
Genes (402): B3GALNT1, INPP5F, PRPS2, ATP5MC3, GABRA4, DNM1L, NDRG3, GMCL1, LMTK2, BCAT1, UBQLN2, EPHA4, ZNF12, TTBK2, RAB11A, HSP90AB1, GNB5, COX5A, SSTR1, GSTA4, ACTR6, IDS, CA10, SLC25A46, CAMK1D, ATP6V1D, B4GALT6, FLRT3, ZNF667, DPP8, DLD, REPS2, RANBP9, HTR2A, GOLT1B, SLC30A9, DCP2, FBXW7, EIF4E, GABRB2, KHDRBS3, SCN8A, UNC13A, EIF5A2, SCAMP5, ADCY1, SLIT2, EPHA5, RTN3, WBP11, LRRC2, ALDOA, CYCS, LRP8, GABRD, KALRN, TSC22D2, MRPS30, LMO4, ZNF711, THRB, SATB1, NQO2, PAK1, C1orf115, ARFGEF2, KCNJ6, STXBP6, CYRIA, TMEM14B, DIO2, GRIA3, ADRB1, APBA1, RUNDC3B, PCDH7, ACSL6, RNF187, LDB2, PANX1, PAK3, HOMER1, NDUFS1, CACNA1B, KCNA1, NME7, NOL4, NGRN, PPM1H, LZTFL1, TMOD2, KCMF1, RWDD2A, COQ3, EFNA5, FAM131A, BCL11A, GPM6A, PGK1, COX7B, VPS13A, SSBP3, BAG4, HABP4, AASDHPPT, PPFIA2, VPS35, TPD52, ATP5PB, DIRAS2, ATMIN, USP14, GGNBP2, CHL1, UBE2V2, ST8SIA3, OGFOD1, FGF14, NUP93, ASNS, BCAP29, CAMK2G, SUB1, NEFM, EIF4E2, ELAVL2, HIGD1A, LRRC8B, GRIA4, LRPPRC, GABRB3, CXCL14, ANXA6, NEDD4L, GFPT1, RAP2A, TIPRL, RTF1, AP4S1, FAM3C, MRPL35, CAND1, MAPK10, ELAVL4, PRMT8, CLIP3, ZWILCH, PPME1, EGR1, YWHAH, OXR1, LIN7B, GDAP1, GPR22, LMO3, CACNB4, NRIP3, RAD23B, IFT57, RNF41, CHML, PRRG3, ZNF529, NBEA, KIAA0232, SUSD4, HOOK1, RNPS1, MAP9, HDGFL3, GLRB, SEZ6L2, EHD3, NALF1, WDR7, YPEL5, TUBGCP5, RUNX1T1, CNIH3, ELAPOR1, ATP2B3, USP27X, ATP6V0B, PCNX2, EIF1B, PSMB4, RAB3B, ARF3, SMYD2, MKKS, ANKRD17, REPS1, CPEB3, KCNJ9, SNCA, PKIA, MAPK6, THYN1, TMEM70, DENR, GLS, WASL, SIN3B, OPN3, ZNF91, IQSEC3, ANKH, SPATS2, FEZF2, DLG2, YTHDF2, MICAL2, CAMK2N1, RAB6B, BAG5, MRPL4, KCNA2, CDC42, MARK1, ST8SIA5, GRIN2A, KCNJ3, SV2B, TOP6BL, CACNA2D1, ATP6V1C1, NDUFA10, DLGAP1, AKAP12, KITLG, PCYOX1, MAP1B, LRPAP1, MYO5A, RIMBP2, SLC25A3, VPS41, DGKZ, ITFG1, PPM1E, SCAND1, KIF3A, PPP2CA, SEH1L, CNTN1, CPLX2, PNMA3, TCEA2, OPRK1, SLC20A1, TCERG1, MYT1L, SEC61A2, CYP26B1, LUZP1, JPH3, FZD3, CAPNS1, UBFD1, MAPK9, DNAJB14, SPATA7, NGB, PSMA5, SLC41A3, GPHN, ARHGAP26, KCNQ3, AAK1, HINT1, LIG4, MOCS2, UGCG, GSK3B, MCHR1, RANBP2, OLA1, COPS4, PPP2R2D, ATG7, RAB27B, ADAM11, PDK3, HIVEP2, DNAJA2, NDFIP1, SHANK2, ATP8A2, PDE1A, OBI1, EIF2S3, SNRPA1, UCHL5, ST6GALNAC5, MPPED1, C14orf132, SETBP1, CDS1, NRXN1, SYN2, GABRA1, ARPC5L, RIMS2, SCRT1, DCLK1, NUDT21, DPP6, FRMPD4, GPLD1, TRIM36, HECW1, TSPAN5, TOLLIP, VAPB, HSPH1, HDAC4, PTPN3, CEP15, C1orf21, MTMR6, CADPS, CNKSR2, PHACTR1, MRPL2, ARL15, ADAM23, CACNG2, SCN2B, EPM2AIP1, CCKBR, SLC6A15, INPP4A, GRK3, JPT1, CYB5B, SCN2A, MED4, SLC25A40, DEAF1, STAU2, PREPL, CCDC6, MAST4, ADD2, CHST1, CDC37L1, FGF12, AK5, AHI1, NDEL1, FGF9, SLC4A8, PRKCE, SYNJ1, NAPG, KCNC1, RORB, SHC3, ITPR1, ARL8B, DYNC1LI1, RIMS1, GRIA2, NISCH, NARS1, ANAPC10, BRSK2, PPP2R5E, PTPN4, TRIM9, SPIN1, PLEKHA1, MAP2, DNAJC12, ABCC5, USP9Y, SYT13, BASP1, NLGN1, CITED2, UQCRC2, CDC42EP3, KPNA5, NCDN, SEZ6L, NRXN3, CAB39, DGKQ, CLSTN2, SEMA4F, KPNA6, ADCYAP1, KCNB1, BBS7, NLK, TUSC3, SEMA6B, KLHL12, HERC1, ATP2B2, PSPC1, KLHL7

Column: Table_5.XLSX-SubⅢ-SYMBOL
Caption: top 10 genes of groups for follow-up studies, according to CORE ENRICHMENT of GSEA (**Supplementary File 6**)  GSEA gene ranking  Click here for additional data file
Genes (489): NDE1, NMD3, PIGB, RBM5, ZNF24, ZBTB38, STRN, FGL2, RBM22, SEMA6A, RCBTB1, GATAD1, TARS1, ITPRID2, ZNF83, PMEPA1, CCDC47, GSN, H2AJ, EDIL3, DAD1, SALL1, SNX6, EMP1, SLC35D2, SLC16A10, PCMTD2, IL17RA, SMNDC1, RYBP, EYA4, PDPR, DLX6, CTNNA3, RBP1, TMEM9B, ZBTB10, SPTBN1, PDIA3, SPSB1, RBMS1, CMPK1, LARP7, IFIT2, ZC3HAV1, PPIG, SECISBP2, GLTP, BNIP2, NPC1, LSM8, CTNNB1, RIT1, TRIM13, ZNF430, PCBP2, DAZAP2, HEY2, CLDN11, DGKH, ID4, CDH11, SMARCE1, ODR4, MAN2A1, OCLN, BCL11B, MAP3K1, UGT8, DOCK5, GAB1, BDH2, DNAJC15, RBPJ, CXADR, GNG7, CRBN, BANP, WTAP, RPS27, TGFBR1, TM7SF3, SLC5A7, PAWR, ARHGAP5, SORT1, TMEM165, ANAPC5, RNF125, BPTF, SLC35A3, CSDE1, FXR1, CASK, PHKA1, APH1B, TMEM33, PLXDC2, SFRP1, OGFRL1, DOCK4, FNBP1, MAP3K2, TNKS2, ZFHX4, METAP2, USP47, IFRD1, ZFP36L2, NEO1, TCF12, POU3F2, LIFR, ZZZ3, SYNGR2, LRP2, SLC30A4, REXO2, RAP1A, PSEN1, ATP11A, ADORA3, PRPF38B, KRCC1, SNCAIP, HACD3, B3GNT2, RPE, HSPB8, TTLL7, PCSK6, SMURF2, DNAJC3, NADSYN1, CMTM6, SNX5, JTB, MRPL19, EIF1, TARDBP, PROX1, SCARB2, AGPAT5, PRKAR1A, ZNF281, EEIG1, GLG1, QDPR, TUBD1, TRIM2, MMD, RNF141, S100PBP, ZEB2, PPP2R2A, PPP6C, ZFX, DFFA, RFX4, JAM2, TLE4, RASSF4, MTMR10, PIGK, DENND4C, CRB1, ANKFY1, PPP1CB, IGSF1, PSAT1, ZFHX3, LYRM2, ELF2, PDE1C, SLC9A7, BMPR1B, NCAM2, SOCS6, MXRA7, COL4A5, ADI1, PAPOLA, PCM1, TINF2, CA8, ZNF536, CUEDC1, METTL3, GPBP1L1, CGGBP1, ACSS3, SCAMP2, RIDA, OSBPL8, CADM1, DST, PELI1, PON2, SIX3, CD9, GALNT7, TNC, CTPS2, PRKCH, PPP4R3A, USP48, POGK, LEPROT, SPAG9, CTSC, OFD1, CAVIN2, CRYZL1, DPY19L4, BACE1, SSPN, PHACTR4, AOPEP, MS4A6A, TMED10, MINDY2, IVNS1ABP, ADARB2, CHD7, TKT, SFT2D2, ZFAND6, CP, PNO1, AGPAT4, ROCK1, GPSM2, ZNF274, KLF3, PRPF40A, TWSG1, WIPF1, AQP4, TMEM38B, CHD1, PENK, SLC25A13, ECPAS, FA2H, LARP6, SAP30BP, MDM4, TNPO1, ANP32E, SSR3, ANKRD10, USP25, CAB39L, TCFL5, CYBRD1, ZKSCAN1, RABEP1, SMAD5, CCDC90B, YIPF5, ASPA, LDB3, LPGAT1, RALA, CLN8, GTF2H5, LMBRD1, NCAM1, SP1, HNRNPC, WDR26, RDX, PLCL1, SEMA4D, FOXN2, SMAD9, ERMP1, NUCLEOLIN, MANEA, OSGEPL1, CNTN2, IMPACT, ATF6, ALPK1, NUCB2, TMED5, ZNF706, CLK4, TNIK, CEPT1, PDZD8, ZNF227, SNTB1, IFNGR1, ECHDC1, DPH5, SGPP1, GUCY1A1, PPP1R1A, TMBIM4, BRD7, EXOC5, CLXN, ZIC1, APIP, CREB3L2, YPEL1, PIK3C2A, DMXL1, SON, DLC1, EFHC1, OSMR, TRA2A, TPR, MEX3C, HMGB1, CCDC88A, PWWP2A, UTRN, LACTB2, TMEM59, SPAG16, ANOS1, MYLIP, ABI3BP, LHFPL6, SPTLC2, KHDRBS1, STAT3, ZNF148, ITGA2, DPYSL3, APBB1IP, ANKRD28, GNA13, LRP6, NAMPT, ONECUT2, SOAT1, GDE1, SLC35F5, SAR1B, FUBP3, DNAI4, SELENOT, RNF170, RASGRP3, HIP1, EFEMP1, PRRX1, PRRC1, ERLIN2, CD37, MTF1, C21orf91, SPOCK3, CLMN, GNAI1, LMAN1, BCR, CD44, PTPRD, JAM3, TMEM50B, SERBP1, C1GALT1, BARD1, GNG12, TIMP2, GABPA, KCNN3, H2AZ2, KCNJ10, CHCHD7, EIF3E, DTNA, CDH19, ECHDC2, SPCS2, CDC73, SP110, USP16, ASXL2, HACD2, ALG5, GIMAP6, ANKRD36, RBM12B, SLC24A2, USP8, SOX2, REV1, MACF1, GALNT6, ITGB2, CAMK4, ZNF532, HSPD1, SSR1, SMAD1, ARIH2, CKLF, TUG1, EPB41L2, CNIH4, TMEM50A, HSPA5, SLC12A2, OSBPL11, MAGT1, CFLAR, RBM7, CPM, USP21, MSN, PTPN13, DNAJC10, SGCB, TMEM106B, RIC8B, TMEM87A, PHC1, CA12, PHF10, UEVLD, CFAP70, MTDH, DNALI1, FBXO7, GBP1, RAB28, TMEM144, SNAP23, GATM, TMEM168, THAP9, TBC1D8B, ABCG1, PITPNC1, AP1S2, ARMC1, SLCO3A1, CRIPT, FAM120C, PALS1, METTL4, HNMT, ANXA1, STAMBP, EIF3H, MAP3K20, PLD1, RAB21, MGAT4A, LMO2, DHX40, MBOAT2, ZFYVE16, CBLL1, EPHB1, UBE2D3, ITGB8, SPART, ZNF302, DACH1, CHD1L, NPL, DYNC1I2, ESF1, TOR1AIP1, TM9SF3, MARCKS, SCRG1, SLC38A2, PLEKHF2, IKZF5, SAV1, NPAS3, LAMP2, IGF1R, XPOT, DLG1, BBX, FGFR2, UBE2G1, SELENOP, C11orf71, ZNF226

Column: Table_2.XLSX-Subgroup_specific-upregulation-id
Caption: and 491 subgroup-specific upregulated genes in subgroup I, subgroup II, and subgroup III, respectively (**Supplementary File 2**)  Differential gene expression  Click here for additional data file
Genes (1038): SEC61A2, CYBRD1, DCN, NCAM2, EIF4E2, CYB5B, JTB, RPE, KLHL7, MRPL35, ARFGAP1, ZFAND6, SECISBP2, LDB3, GLI3, SH3GLB2, ZBTB38, TMED5, DPP6, GUSB, ADI1, EEIG1, USP25, GPLD1, PIK3C2A, SCN2A, SUB1, SNX6, DNM1L, HSPA5, CNKSR2, PRRG3, GBP1, ESF1, EIF3H, SEZ6L, TM7SF3, RHOC, TMEM70, ECHDC1, NEO1, RIDA, BACE1, TBC1D8B, LTBP3, CTNNA3, PAPOLA, CASK, CST3, IGF1R, PMEPA1, KLF15, HIP1, RNF125, PDE1C, RYBP, NME7, EPB41L2, LMBRD1, SALL1, ZNF226, GLG1, GUCY1A1, ADRB1, DGKQ, TMEM59, CDC42, EYA4, GATM, TIPRL, TCERG1, KLHL12, KPNA5, MTMR10, PLEKHA1, BPTF, ZNF529, EFNA5, CEP15, CHL1, DLX6, PRR11, MYL9, FARP1, YIPF5, SLC11A1, MARK1, DGKH, CACNA1B, KIF3A, CNIH4, MAFK, MKNK2, WDR7, ANKRD40, UCHL5, STAMBP, PPP1R3C, PRKD2, TFRC, OFD1, USP27X, PPM1E, ZIC1, SMAD9, SCN2B, RBM12B, SLC35A3, ZFP36L2, DLG2, GOLGA2, DLG1, ATP6V0B, SMAD5, NUCLEOLIN, EXOC5, SGCB, SLC5A7, USP14, PCM1, GDAP1, GPM6A, KPNA6, ONECUT2, TUBGCP5, YTHDF2, LIG4, C11orf71, MRPS30, CMTM6, LRP2, RANBP2, PPP2R2D, CXCL2, RASSF4, ZNF91, LRP6, FAM120C, SPAG16, GRIN2A, FGL2, SHC3, CRIPT, SNCAIP, ADD2, WTAP, LMAN1, RAB21, SMAD1, SIX3, NPL, MAP3K1, CFLAR, IQSEC3, ID4, ANP32E, CACNB4, SNAP23, DNAJC12, ERLIN2, MOCS2, LLGL1, NPAS3, KLF2, IKZF5, RAB6B, SSR3, C1GALT1, TARDBP, MAP3K20, EIF4EBP2, CAVIN2, CNPY4, ARHGAP5, ZZZ3, GNAI1, CLXN, RABEP1, DPH5, SAV1, NEDD4L, IFNGR1, ACSL6, MICAL2, GPBP1L1, USP9Y, HABP4, EPM2AIP1, MED4, ARHGEF2, GSN, NFKBIA, CUEDC1, KHDRBS1, HACD3, HEY2, EIF4E, ITPRID2, PSMA5, TMEM132A, CLIP3, SLC38A2, BCL6, PKIA, FNBP1, DNAJA2, SOAT1, MAST4, KIAA0232, IFT57, RFX4, SCAMP2, TNPO1, SEMA4F, HSPB8, CGGBP1, B4GALT6, HOMER1, GATAD1, TUBD1, PON2, CCDC6, STRN, OSGEPL1, SEMA4D, DAD1, OPRK1, NRXN3, MEX3C, DTNA, REPS2, NAPG, DIRAS2, NCAM1, SLC22A3, ZFHX4, ACTR6, PTPN4, ELAVL3, KALRN, SLC25A13, MAGT1, TCFL5, LRRC8B, MAP9, EPN1, SMURF2, GRIA2, CLK4, SELENOP, NDUFS1, INPP4A, SNCA, CADM1, ZNF281, CKLF, MAP1B, RCBTB1, EPHA5, ECHDC2, PPP2CA, BAG4, MSX1, CAPNS1, ABCG1, LZTFL1, RIGI, GGNBP2, CHRNB2, EPHA4, TCF4, MRPL4, GNG12, GPHN, SYT13, GPR22, DYNC1I2, PSAT1, BBS7, ANOS1, ATP6V1C1, COX7B, OSBPL11, EIF2S3, REXO2, TMEM9B, H2AJ, BRD7, BCAP29, MACF1, DNALI1, TMBIM4, SAR1B, RIMS2, ANKFY1, UGCG, DHX40, YPEL1, AASDHPPT, LYRM2, SERBP1, NDFIP1, PHACTR1, ANKRD36, CAMK1D, KCNQ3, ADORA3, THAP9, PNMA3, CYRIA, SLIT2, VPS41, USP21, TPD52, ANXA1, DNAJB14, APIP, UEVLD, PIGK, CDC73, ADCY1, GSTM3, RNPS1, ATG7, ZNF148, TMEM14B, AHI1, CYP26B1, MRPL2, GPSM2, PHF21A, SETD5, SCAMP5, FBXO7, LPGAT1, RNF141, PSMB4, FGFR2, SPAG9, YPEL5, CFAP70, TRIM13, WBP11, DACH1, SPSB1, DAPP1, MS4A6A, MPZL2, TMEM50B, DEAF1, ATP8A2, RPS27, ANAPC10, GABRB2, RAB11A, PRKCH, NXPH3, MAPK10, DNAJC10, SLCO3A1, LMO2, PRRC1, PHC1, EEF2, RAB27B, SON, POGK, PDK3, H2AZ2, CDH11, ARFGEF2, UBE2D3, DDX17, SOCS6, METTL3, FA2H, CBLL1, VWF, MTF1, BRSK2, RIMBP2, RUNDC3B, ATP11A, JPT1, PDIA3, DYNC1LI1, SLC30A9, IFIT2, ASPA, CD37, CXADR, RDX, KCNJ10, TRIOBP, SLC4A8, OXR1, HERC1, PPFIA2, SATB1, GMCL1, CDH19, ZNF706, PRPF38B, LAMP2, PROX1, GDE1, HACD2, NCDN, GLRB, AAK1, GAB1, ROBO4, SLC41A3, TOLLIP, CA8, PCYOX1, PPP2R5E, TRIM8, GABRD, CDK5RAP2, SPATA7, NAMPT, SYN2, ITFG1, HSPD1, SLC25A46, PDE1A, KHDRBS3, MICALL2, ERN2, APBA1, TNC, SP110, CP, AGPAT5, PWWP2A, ZEB2, LIFR, ALPK1, TNPO2, SMARCE1, ECPAS, SFT2D2, KITLG, FLT1, SLAMF7, UTRN, PPP6C, BMPR1B, ZFHX3, TIMP2, FOXN2, CD44, C14orf132, STAU2, CPM, HECW1, ZNF711, RNF170, RBM5, ANAPC5, JAM2, AK5, TPM2, RAB3B, SMNDC1, HNMT, BAG5, KCNJ6, DPY19L4, TINF2, WIPF1, S100PBP, SORT1, GNA13, TPR, BCL11B, PNRC2, LMNA, PHKA1, GTF2H5, TMEM38B, PHACTR4, MGAT4A, PCSK6, VPS35, POU3F2, PCBP2, MAP2, ZNF430, SLC35D2, AHNAK, GABPA, USP8, KRCC1, EHD3, TSC22D2, AGPAT4, VPS13A, TCF12, DUSP1, F11R, PCF11, RNF19A, FZD3, PANX1, OBI1, SLC9A7, RBMS1, PPP1R1A, FOXO3, STXBP6, PTBP1, RTF1, METRN, ZNF24, USP49, MRAS, B3GALNT1, LMO4, REV1, FGF14, RTN3, EIF1B, ELAVL4, ATP2B3, HDGFL3, CPLX2, CTPS2, KCNC1, STAT3, MBOAT2, NRXN1, CFL1, ZC3HAV1, RBM7, TRIM2, HTR2A, SNRPA1, GUK1, MGLL, CDC37L1, KLF3, ARHGAP26, PLXDC2, CTSC, FLRT3, EIF1, GLS, PSEN1, OLA1, SDF4, COL4A5, CHD1, SPTLC2, BANP, CACNA2D1, MYLIP, GABRA4, CEPT1, CHML, TTLL7, TGFBR1, CHD7, ADCYAP1, IFRD1, OSBPL8, QDPR, FBXW7, RWDD2A, EIF5A2, SLCO4A1, DLGAP1, MAN2A1, IDS, ATF6, LUZP1, PIGB, MYO1C, TMOD2, LARP6, FAM131A, RAB28, SYT17, TAF10, ZWILCH, TMEM144, GLTP, SLC12A2, CACNG2, DMXL1, INSR, SAMHD1, SGPP1, PNO1, PRKAR2A, PENK, SOCS3, OPN3, KCNB1, EMP1, THRB, CREB3L2, LMO3, CRB1, RUNX3, EGR1, ELF2, DST, NEFM, IL17RB, ALG5, TWSG1, ELAPOR1, CAMK4, C1orf21, PLCL1, NALF1, SYNGR2, ST6GALNAC5, DNAJC15, SCRT1, ARPC5L, LDB2, RAP1A, NLGN1, ZNF302, MGP, SAMD4B, ERF, SUSD4, GABRA1, SNTB1, PPME1, ZNF12, UBFD1, ARMC1, OGFRL1, BARD1, KCNN3, BCR, DGKZ, NISCH, TUG1, ARF3, GABRB3, LMTK2, CITED2, THYN1, CHD1L, FGF12, FAM3C, SLC25A3, CNTN1, CPEB3, CXCL14, ABI3BP, ARIH2, HIVEP2, SDK2, FADS2, SYTL2, PTPN3, ST8SIA3, HSP90AB1, TM9SF3, UBQLN2, IMPACT, TRA2A, MTDH, TNS3, TCEA2, HSPB6, CDC42BPA, USP16, CARHSP1, SSTR1, RAP2A, RPL19, ZFYVE16, IL17RA, TKT, IGSF1, FXR1, NBEA, LRPPRC, EPHB1, DPP8, BDH2, YWHAH, DNAJC3, ANKRD17, ATP5MC3, GSTA4, UNC13A, RORB, PRPF40A, NRIP3, FSTL1, HIGD1A, BBX, LRP8, EDIL3, TMEM87A, NDRG3, NDUFA10, SYNJ1, MARCKS, DDX54, FOLR2, NOL4, ANKRD28, DENND4C, UQCRC2, SPOCK3, CBS, CRBN, UBE2V2, TMEM168, NGB, NOTCH4, RNF41, SP1, MYO5A, TSPAN5, DLC1, CLSTN2, CDS1, PRPS2, NOTCH1, NLK, TRIM36, PALS1, ODR4, SLC16A10, OSMR, TAOK1, CAND1, TNKS2, UBTF, TARS1, BNIP2, ANKRD53, NUDT21, NUCB2, CAMK2G, SHANK2, KCNJ9, SNX5, ATP5PB, TAGLN, CSDE1, GALNT6, MXRA7, ITPR1, SFRP1, PAK3, NES, RBP1, KCMF1, CDC42EP3, FKBP5, EDN1, TMEM165, SCRG1, DENR, IVNS1ABP, SREBF2, MMD, COX5A, AP1S2, NARS1, OCLN, PTPRD, LIN7B, SSR1, SLC6A13, ZKSCAN1, RPL18, RPS27A, MAP2K7, ALDOA, SSBP3, LACTB2, RALA, PRKAR1A, CYCS, SLC30A4, USP48, CA10, HSPH1, SEMA6A, RPL35, FAU, KLK7, ITGA2, NMD3, TMED10, HINT1, TMEM33, SEH1L, PDZD8, MAP3K2, RIT1, PSPC1, TRIM9, NQO2, AP4S1, CLN8, PAK1, SELENOT, ZNF274, HNRNPC, B3GNT2, MANEA, HDAC4, MPPED1, TMEM106B, COQ3, ROCK1, FUBP3, LARP7, CLDN11, DAZAP2, HOOK1, XPOT, SV2B, PRELP, DLGAP4, NADSYN1, GRK3, NFIC, TNIK, PCDH7, ZNF83, AKAP12, EIF3E, TCTN2, RNF187, CCDC88A, RPS10, PDPR, RGS5, ASXL2, CCDC47, SCD5, SLC24A2, BCAT1, PRKCE, ZNF227, MAPK6, JPH3, ZNF532, NPC1, WASL, HDAC11, COPS4, ST8SIA5, ANKRD10, BASP1, ELAVL2, ERMP1, PCNX2, MAPK9, GNB5, METAP2, AQP4, DLD, KLF6, ATMIN, SCN8A, EFEMP1, RANBP9, SEZ6L2, DIO2, ITGB8, CCDC90B, PPM1H, PTPRS, NECTIN2, KCNA2, SPCS2, TOP6BL, RBM22, MRPL19, SMYD2, SLC25A40, KCNJ3, PRMT8, KIF5A, CAMK2N1, PLEKHF2, SLC20A1, DOCK5, CAB39L, PPP1CB, TOR1AIP1, SPART, SPIN1, SLC6A15, GSK3B, ACSS3, LRRC2, GRIA4, CRYZL1, TMEM50A, CADM4, CAB39, MMP16, PITPNC1, LRPAP1, TTBK2, MYO10, PGK1, APH1B, RIMS1, ACSL5, PLD1, ABCC5, BCL11A, DNAI4, NDE1, CHST1, GNG7, RASGRP3, ZNF358, ZNF160, RPL35A, DCLK1, MYT1L, FEZF2, DCP2, MTMR6, PPIG, LPP, SIN3B, SYNPO, KCNA1, ARL8B, EFHC1, PREPL, SPATS2, ADARB2, PPP4R3A, CA12, METTL4, GRIA3, ZMIZ2, TRIM38, GFPT1, INPP5F, PPP2R2A, RAD23B, RIC8B, SSPN, AOPEP, ANKH, C21orf91, JAM3, CCKBR, NGRN, CLMN, SCARB2, TLE4, HMGB1, RPS19, ANGPT2, LSM8, CNIH3, RBM17, FGF9, GALNT7, TACC1, CMPK1, NUP93, DPYSL3, PRRX1, ARL15, WDR26, CTNNB1, ANGPTL4, ASRGL1, VAPB, DOCK4, SAP30BP, SCAND1, ZNF667, FRMPD4, ADAM11, ASNS, ITGB2, UBE2G1, PCMTD2, MDM4, USP47, OGFOD1, MKKS, CADPS, L1TD1, NDEL1, PELI1, RUNX1T1, PTPN13, LHFPL6, GIMAP6, UGT8, B2M, ADAM23, REPS1, ANXA6, RPL14, LEPROT, SPTBN1, CD9, GOLT1B, DFFA, MCHR1, SEMA6B, TUSC3, CHCHD7, SETBP1, MINDY2, SOX2, MSN, RBPJ, NECTIN1, CNTN2, ATP2B2, ZNF536, C1orf115, ZFX, APBB1IP, ELOB, ZBTB10, PHF10, PAWR, ATP6V1D, SLC35F5

Column: Table_2.XLSX-AD-ND_diff-id
Caption: and 491 subgroup-specific upregulated genes in subgroup I, subgroup II, and subgroup III, respectively (**Supplementary File 2**)  Differential gene expression  Click here for additional data file
Genes (26): FBXW7, PSAT1, C14orf132, GPM6A, GRAMD2B, RSAD2, GLRB, DIRAS2, SHC3, PMP2, TRIM9, GBP1, TJP2, KCNB1, OPN3, DLGAP1, HMBOX1, SV2B, UGT8, ITPKB, GFAP, IFIT3, HTR2A, ELAVL4, SSPN, HSPB8

Column: Table_2.XLSX-Ⅰ-con_diff-id
Caption: and 491 subgroup-specific upregulated genes in subgroup I, subgroup II, and subgroup III, respectively (**Supplementary File 2**)  Differential gene expression  Click here for additional data file
Genes (399): DCLK1, MAP4K4, SLCO4A1, SLC14A1, ZBTB20, PSAT1, YAP1, WAC, UBQLN2, SLC9A7, MCTP1, INPP4A, RPL11, RNF19A, ACTR6, STAU2, HMBOX1, REPS2, DNAJC12, CEP15, PRR11, THYN1, PPP1R3C, P2RX7, ATP6V0E1, GRIA2, YWHAH, ERBIN, PGAP1, KCNA1, CNKSR2, BBX, CXCL2, AHNAK, EGR1, PPFIA2, DNM1L, OXR1, PIGK, NME7, GPR22, ELAVL2, HOOK1, RBM6, NRXN3, KIF5A, CHL1, RTN3, ATP6V1G1, SUB1, PPP1R1A, AKAP12, GGNBP2, DPP6, SGPP1, KHDRBS3, SOX2, DDX17, POU3F2, ERF, MAP2, GLI3, MRPL42, GPRC5B, RHOA, ARHGAP26, SORBS1, PDE1A, OPN3, FSTL1, LLGL1, SCN2B, RAB11A, ARFGEF2, VPS35, STXBP6, STARD7, TRIOBP, UNC5B, ATP6V1C1, KIF5B, RIMS1, TRIM9, DCN, ANGPT2, MSN, DIRAS2, NFASC, UBE2V2, FDFT1, GRAMD2B, MTUS1, SOCS3, TAGLN, CA10, AK5, RPL14, NOL4, GPM6A, FAU, RPS6, USP8, MYO10, HLA-DPB1, MOCS2, CYCS, LIG4, CACNA2D1, SLC44A1, YTHDF2, CYRIA, PNRC2, MSX1, NLGN1, NUDT21, GLTP, NUCKS1, SLC7A2, TMT1A, NRIP3, RIN2, SLC22A3, NCDN, TTLL7, FGF9, SUSD4, ZNF711, NFIC, ADCY1, ITFG1, WWC3, WASF2, CDS1, RSAD2, KLF15, GPHN, RAD23B, GLRB, UGCG, PPP2CA, BCL11B, PSMA5, NEBL, MKNK2, ARL8B, YIPF5, ANKRD40, PHACTR1, DUSP1, EIF4E, RANBP2, ATP6V1D, CSDE1, CADM4, RNF170, FZD3, ACTR2, SLC38A1, TFRC, MYL9, MITF, DOCK1, HSPB8, MARK1, FLT1, DLGAP1, ARHGEF2, B4GALT6, HIKESHI, SNCA, NUP93, PDE8B, TCF4, MYT1L, RPS19, CAMK1D, ID4, SCN2A, GNB5, COQ3, RPL35, MOBP, NEDD4L, GABRA1, RUNDC3B, CBS, RNF130, KCNB1, HOMER1, LACTB2, PPM1E, PCDH7, SYT17, GRIN2A, MICALL2, TAF10, RHOBTB3, ARF3, KIF1C, PDIA3, HIGD1A, LDB2, MGP, PGK1, LTBP3, GDAP1, TNPO2, SNRPA1, SLC25A46, SLC24A2, EIF1B, SPIN1, KLHL7, KLF6, PAK3, LMNA, PAK1, KANK1, TPM2, RAB6B, GNA12, TPD52, TEAD1, PKIA, KLF2, MRPS30, FOXO3, PRKACB, STAT1, FGF14, ZFP36L2, CD59, BCL6, NES, KCNJ6, NBPF1, ELAVL4, CARHSP1, IL17RB, GABRB2, GABRD, ADCYAP1R1, PRKD2, DLG2, NETO2, SCD5, S100A10, GOLT1B, KCNN3, DNAJC10, RPS5, CRTAP, NDFIP1, GFAP, RPS16, SERPINB6, ZNF12, TGFBR3, PRELP, GABRB3, ARPC5L, RBM17, NEFM, FBXO2, KPNA5, DAD1, NLK, FAM3C, SSPN, NFKBIA, NRXN1, ZNF358, USP14, NAPG, BCAP29, ITPKB, MKKS, DLD, DTNA, PMP2, PDK4, GNAI1, SV2B, PRMT8, NBEA, COX7B, MYH11, SETBP1, LRRC8B, MINDY1, PTBP1, BAG5, BCAT1, DMXL1, FBXW7, ACSL6, PAX6, MGLL, DDR2, OLA1, LPP, SASH1, DNAJB14, ERBB3, PSMC2, VPS41, BCL11A, LZTFL1, ASRGL1, TJP2, ENAH, OPRK1, KCNJ3, ASNS, PREPL, CSNK1G3, RHOC, TCERG1, RPL30, SEH1L, TMEM14B, HIPK2, KIF3A, MYLK, HACD3, PLEKHB1, QKI, DYNC1LI2, LMO4, TNS3, TRIM8, OGFRL1, TRPS1, NARS1, NOTCH1, NDRG3, USP9Y, ELAPOR1, DNAJA2, ANGPTL4, NALF1, SYN2, ZNF529, JTB, TOB2, RUNX3, RPL35A, JPT1, ZNF667, SHANK2, RPL18, MAP1B, EPHA4, ADAMTS1, TUSC3, FRMPD4, GABRA4, ITPR1, BBS7, IFIT3, GSTM3, SLC20A1, OGFOD1, CCDC6, CRBN, CACNA1B, CHPT1, B3GALNT1, INPP5F, PHF21A, MAPK9, EIF2S3, SEC61A2, FBXO3, PLEKHA1, SLC6A15, TCTN2, SLIT2, PRCP, GNG12, ADAM23, OGN, WBP11, PRPS2, ABCC5, ZNF91, LRP10, METRN, ISYNA1, GRIA3, ST6GALNAC5, EPN1, ZNF652, MRAS, SLC38A2, FGF12, MRPL35, SLC25A40, HTR2A

Column: Table_2.XLSX-Ⅱ-con_diff-id
Caption: and 491 subgroup-specific upregulated genes in subgroup I, subgroup II, and subgroup III, respectively (**Supplementary File 2**)  Differential gene expression  Click here for additional data file
Genes (142): ATP6V0B, DCLK1, NFKBIA, EPHA4, NAMPT, CLSTN2, PDK4, PGK1, UBE2V2, ZEB2, MAP4K4, MYLK, EGR1, DLD, NRXN1, NAPG, EDN1, ALDOA, CA10, HINT1, NRXN3, MAPK9, FGF9, CP, CAB39, ERBB3, HIPK2, ANGPT2, CDC42, SEMA6A, SLC44A1, B3GALNT1, CDH19, FLRT3, ARL8B, TMEM165, KIF1C, ZNF146, PTPN13, SYN2, ELAVL2, FGF14, ATP6V1C1, ADAM23, SLC6A15, HIP1, PDZD2, SMAD1, RSAD2, GBP2, PAK1, GRIA4, KCNMB4, BBS7, BBX, MKKS, ITFG1, SCN2A, HSP90AB1, LRPPRC, TOLLIP, GLRB, KLHL12, MTUS1, PAK3, VPS35, OXR1, MAN2A1, PCDH9, SCD5, GDAP1, KANK1, GNB5, GNG7, MAP2, SV2B, PRR11, FGF12, S100A10, PRMT8, LRP2, ADAMTS1, CCDC6, SAMHD1, NRIP3, GRK3, PREPL, LMO4, SOCS3, NDFIP1, HTR2A, GABRA1, KIF5B, KCNJ6, ERBIN, YPEL5, DYNC1LI2, DLGAP1, SEZ6L2, MOBP, JPT1, GBP1, NDRG3, GRIN2A, TMEM144, RAB27B, FNTA, ZBTB20, NBEA, MAPK10, ELAVL4, NEFM, GNA12, RAB6B, PCDH7, FKBP5, CNKSR2, SLC14A1, IFIT2, TAGLN, IFIT3, GABRD, ARPC5L, WASF2, PPM1E, RTN3, FBXW7, MPPED1, SCN2B, CACNA1B, ACSL5, HSPH1, CNTN1, FLT1, SNCA, MKNK2, PDE1A, KCNJ3, GABRB3, DYNC1LI1, AK5, SLC25A46

Column: Table_2.XLSX-Ⅲ-con_diff-id
Caption: and 491 subgroup-specific upregulated genes in subgroup I, subgroup II, and subgroup III, respectively (**Supplementary File 2**)  Differential gene expression  Click here for additional data file
Genes (938): HDAC4, RIMBP2, TMEM176B, PPP1R3C, IFRD1, KCNC1, CASK, CP, KHDRBS3, ATP6V1C1, SEMA4D, ATP2B3, PFKFB2, IVNS1ABP, FOXN2, SCAMP5, SHC3, DYNC1I2, KIF1A, BBS7, PRPF40A, ELAVL2, TMEM38B, PRMT2, HIPK2, ENSA, CD44, MAPRE3, ESF1, GLUL, SNCAIP, ANP32E, ANKRD40, WDR26, CAMK2N1, CNTN1, COX7B, TGFBR1, NOL4, QDPR, TM7SF3, EHD3, FOSL2, ECHDC1, SMURF2, MAP2, SSTR1, GPRC5B, AGPAT5, AUTS2, CLN8, BASP1, CTNNB1, CCKBR, PPIA, APBA1, H2AJ, GABPA, TRIM8, HSPD1, DENR, CPLX2, BRD4, TMEM132A, DLGAP4, ZNF274, ASXL2, GLTP, RNPS1, B3GNT2, RPL30, NCAM2, CTNNA3, DHX40, TEAD1, CAMK2G, ONECUT2, MAGT1, RIMS1, C1orf21, DYNC1LI1, ZEB2, PITPNC1, EVL, MEF2D, HIGD1A, GRIA3, CFAP70, CYRIA, FRMPD4, RNF126, SECISBP2, ZNF652, PPME1, TSC22D1, SIN3B, USP9Y, TM9SF3, TNKS2, UTRN, UGT8, ARF3, ACSL6, KRCC1, ADCYAP1, OFD1, CPM, NLK, DAD1, HDAC5, JPH3, CAND2, RBPJ, GDAP1, ENAH, GABRA1, PSAT1, PFKP, EEIG1, CAMK4, WDR13, FDFT1, DLC1, SSPN, RNF19A, KMT5B, CCDC88A, DTNA, SLC25A3, GSK3B, REXO2, SPTBN1, DIRAS2, SMNDC1, PLEKHB1, MAPT, RORB, NDRG3, SETBP1, NTRK2, LZTFL1, ERBB3, RWDD2A, NPL, RAB40C, UCHL5, MSN, SREBF2, PPM1H, TRPS1, INPP4A, ATP5IF1, S100A10, FNBP1, SERBP1, FOXO3, HSP90AB1, GAB1, BBX, IDS, C1GALT1, TRA2A, TARS1, SYT13, CYCS, ATP2B2, APH1B, COX5A, MOBP, TTLL7, EPN1, GLRB, NRXN1, RBM7, MGLL, NPC1, SORBS1, ADARB2, FBXO31, PLXNA2, ANTXR1, RIN2, HECW1, HMBOX1, DDR2, BCAP29, DACH1, DOCK1, IMPACT, ABI3BP, S100PBP, SCAND1, RNF187, DGKQ, NPAS3, IKZF5, TMED5, CUEDC1, TWSG1, RALA, BCR, FLRT3, BRSK2, KALRN, MYLIP, GPR22, GABRD, SLC9A7, KCNJ3, DSCAM, RAB11FIP3, AP4S1, METAP2, IGSF1, HEY2, SELENOP, RNF141, EPM2AIP1, PLCL1, TMEM106B, SLC16A10, NUCB2, TOR1AIP1, SNTG1, SPTBN4, RAB28, HERC1, HIP1, GRM2, EMP1, DPH5, ID4, STAT1, SLCO3A1, NUCLEOLIN, SH3BP4, ARMC1, AGPAT4, NGRN, APBB1IP, GUCY1A1, ROCK1, CMTM6, EFHD2, GLG1, FGF9, DAZAP2, EPHA5, DNALI1, BANP, PWWP2A, STARD7, LMO4, SEZ6L2, HNRNPC, SMAD1, RBM22, SELENOT, UBE2G1, OXR1, CA10, TGFBR3, QKI, IL17RB, ZNF302, YIPF5, TRIM2, CACNA1B, CCDC47, NEBL, WASL, GNG12, PTPN4, PLEKHA1, GPBP1L1, SOCS6, SALL1, SNAP23, USP21, CYP26B1, PRKAR1A, LUZP1, ELAVL3, RHOA, CACNA1C, RAB6B, CNKSR2, PHC1, FGF12, DIO2, C11orf71, BARD1, RPS6KA3, GNG7, TOLLIP, CDH11, TTBK2, ASNS, NALF1, GRIN2A, KCNJ6, CNIH4, ECHDC2, PCBP2, SCN2B, SFT2D2, PPP2R2D, GAPDH, ATP8B1, KIF5A, HSPB8, FAM131A, SLC30A4, RPL11, LIN7A, LRP3, HSPA5, SEMA4F, RASSF4, EPB41L2, DNAJC15, GSN, TCFL5, PDE1A, SGPP1, DCLK1, CRYZL1, UNC13A, C21orf91, ARPC5L, PMP2, ASXL3, SYTL2, PRMT8, TOP6BL, PPM1E, PDZD8, VPS41, NRXN3, NQO2, NEO1, ANXA1, BDH2, KCNA1, LAMP2, GPM6A, PAK1, REPS1, POU3F2, YTHDF2, MRPL2, CRIPT, CAB39L, TLN2, ATMIN, EFNA5, USP22, PDPR, BMPR1A, UBE2V2, CACNG2, ADD2, SMAD5, PNMA3, NECAB3, SEMA6B, NUCKS1, LDB2, SYNJ1, TMEM70, MBOAT2, DNAJC3, ACVR2A, GFAP, RPS5, HOMER1, NGB, ITPR1, PHACTR4, ME3, OSGEPL1, AHI1, SH3PXD2A, PPP2R2A, CPEB3, ADCY1, SMARCE1, RNF170, CCDC90B, ZZZ3, NFIC, CDC42EP3, PCSK6, SPAG9, NAPG, MITF, FARP1, GSTA4, ITGA9, ZNF148, MTUS1, ALDOA, DLGAP1, SLC66A2, ZBTB20, DTX3, SLC38A7, ZNF227, JTB, CLMN, USP16, MMP16, MYT1L, CNTN2, KATNB1, NETO2, USP47, CLIP3, PGK1, PTPN3, RPS6, LMBRD1, ZFHX4, CNIH3, AQP4, DHRS9, GDI2, CHD1, PDXK, NCAM1, SEH1L, SOAT1, EXOC5, GABRB3, GNA13, WIPF1, KIF3A, FAM120C, GPSM2, HRK, OPN3, REV1, STRN, ZNF358, RAD23B, HINT1, ELAVL4, EFEMP1, SGCB, LMAN1, SLC35A3, ZFP36L2, MAN2A1, TMEM168, ODR4, TIPRL, KCNC3, LPGAT1, MTMR6, OLA1, SNX5, CGGBP1, TARDBP, B4GALT6, AOPEP, IL17RA, RAB21, PARP8, ZFX, KCNC4, KCNN3, TCF4, TNC, SLC20A1, SOBP, PHF21A, CHML, BRD7, ZFHX3, PENK, ATP6V0E1, PALS1, CMPK1, KANK1, CLXN, KHDRBS1, GNAI1, MEX3C, THAP9, PITPNM3, SLC25A46, PCNX2, ANKRD28, ADI1, JAM3, PAK3, KIF1B, RDX, DPP6, ITGB8, ATG7, RAP1A, SLC4A8, DST, KIAA0319L, MPPED1, ANOS1, PRRG3, FAM110B, TLE4, HIVEP2, NOVA2, CHD7, CAPNS1, ASPA, BPTF, GUK1, TRIM13, VPS35, STUB1, SERGEF, JAM2, PPP1CB, EGR1, PCDH7, MAP1B, PYGB, GRK3, MINDY2, TMEM144, MAPK10, ITGA2, RUNX1T1, STAU2, CDC73, MTDH, MAPK8IP3, PLXDC2, KIAA0232, SPATS2, RIMS2, SLC14A1, KCNMA1, GALNT6, TMED10, DNAJC1, CD37, PCMTD2, MBP, LIN37, TMEM87A, SPART, XPOT, DNAJB14, SPAG16, NARF, JPT1, TJP2, HLA-DPB1, EIF1, MAP4, INPP5F, ARFGEF2, KCNJ10, EIF3E, SCRT1, BICDL1, PPM1D, PRPS2, ERBIN, BMPR1B, LMO3, BACE1, KCNJ9, EPHA7, KLF3, MAP3K20, FKBP11, BCL11B, PAPOLA, OSBPL8, ST8SIA5, SAP30BP, PMEPA1, ALPK1, DYNC1LI2, SYN2, RFX4, PHKA1, HOOK1, OSBPL11, ZNF430, LMO2, NARS1, AFF3, CYBRD1, FAM3C, AKT3, RBM6, LIN7B, ARHGAP26, ANKFY1, SMYD2, MTMR10, CKLF, SSR1, LRP8, MARCKS, MYO5A, ABCG1, CADPS, MTF1, SATB1, RAP2A, STAMBP, DAB1, PPP1R1A, RBMS1, BCL11A, SFRP1, TUBD1, LARP7, RNF41, DIAPH3, FBXW7, YAP1, SLC38A2, TOB2, DLG1, SV2B, ADGRL3, UNC5B, FXR1, TMOD2, SAR1B, KCNQ3, MAP3K1, NMD3, NDE1, RNF125, CITED2, TIMP2, LRP10, RASGRP3, TNPO1, AP1S2, SSBP3, SLC25A13, C14orf132, IFNGR1, KCNB1, ITGB2, YPEL1, MDM4, GALNT7, TMBIM4, RHOBTB3, LRRC2, YWHAH, NDEL1, RPS16, NBEA, NR1D2, MYRIP, RPS27, RBM5, RNF123, PID1, SPOCK3, TERF2, CDS1, TKT, FBXO7, ADAM23, ITPKB, EEF2, SLC41A3, NDFIP1, RASL11B, SLC12A2, CAMK1D, CXCL14, CA12, LACTB2, LSM8, MANEA, LYRM2, CLK4, ANAPC5, HACD3, IGF1R, P2RX7, ZFYVE16, RYBP, ZNF281, ATP2A2, SON, ZNF385D, PDE1C, PAX6, PRKCH, ZNF24, ZNF536, MICAL2, SPIN1, DPYSL3, KIF1C, PPFIA2, PDE4D, SOX2, ARHGAP5, FA2H, ERMP1, TMEM50B, CHL1, MAP4K4, DPF1, DOCK5, PRKCE, CFL1, TRIM36, DNM1L, PLD1, SLC44A1, DLG2, CLSTN2, EFHC1, FNTA, AAK1, ST6GALNAC5, RGS6, ZNF532, FGL2, MARK1, NEFM, PRRX1, SYNGR2, MYLK, GNAS, ADAMTS1, HTR2A, ZNF706, UEVLD, FEZF2, ANK1, EIF5A2, XYLT1, TUG1, NCKIPSD, SP1, PRPF38B, USP27X, ZNF83, DFFA, LHFPL6, MAP3K2, WASF2, NT5DC3, VPS13A, DEAF1, ALG5, MINDY1, GABRB2, SPAG7, OCLN, HACD2, SERPINB6, SAV1, COL4A5, GATM, CRB1, ACSS3, CD9, DGKZ, KLK7, OGFRL1, RIC8B, DNAI4, CAMTA1, HNMT, EPHB1, RABEP1, MRPL19, CSDE1, FBXL18, GRAMD2B, LRP6, TSPAN5, SORT1, GNA12, CXADR, PPARA, TAF15, IQSEC3, LEPROT, DLX6, SCARB2, SOCS7, CACNA2D1, LRP2, RCBTB1, SCN2A, PIK3C2A, ATP8A2, ATP11A, ETS2, USP25, TMEM59, CHST1, DDX17, ARMCX4, ARL15, ANKRD10, PRPF8, SNCA, CFLAR, PPP2CA, SCRG1, WDR7, DENND4C, NFASC, THYN1, RUNDC3B, ELF2, GTF2H5, RAB23, SNTB1, HNRNPUL2, MXRA7, TENT5A, CYB5B, SASH1, PDE4A, KCMF1, MACF1, CLDND1, CEPT1, SCN8A, AKAP12, DPP8, PCM1, SIX3, CRTAP, PON2, SNX6, UBE2D3, LRRFIP1, NBPF1, MAPK9, ERLIN2, PELI1, PPP4R3A, GNA14, SEMA6A, ZIC1, RAB27B, TFRC, ANKRD36, PAWR, SYT17, EPHA4, ZBTB38, IQSEC2, TMEM165, GRIA4, CLASP1, TCEA2, POGK, GRIA2, WTAP, TMEM50A, TMEM9B, DPY19L4, KPNA6, PTPRS, FGF14, TBC1D8B, LIFR, SRGAP3, WWC3, SMAD9, PTPN13, SEZ6L, ITPRID2, PCDH17, CDH19, P3H2, PLEKHF2, KCNA2, SLC35F5, FRMD4A, ZFAND6, PACS1, LARP6, TMEM33, SPTLC2, ADAM11, YPEL5, THRB, TCF12, SHANK2, NISCH, BNIP2, PREP, DEF8, H2AZ2, NCBP3, SCAMP2, MNT, MCTP1, MAST4, SH3GLB2, GNB5, PIGK, C1orf115, ANXA6, PHF10, CABYR, TINF2, MMD, NRIP3, APIP, HMGB1, HABP4, CEP15, NUDCD3, TRIM9, MKNK1, SPSB1, KIF5B, STAT3, CTPS2, PPP6C, EDIL3, PDK4, TNPO2, AK5, PSEN1
